Gene lists read by software from the paper's tables and supplementary files (Rummagene). Names were converted to human gene symbols, whatever the organism studied; row order is not kept.

Genes (9): NFKB1, IL6, BCL2, BAX, CCL5, TNF, CCR1, GAPDH, TP53
Column: PRP2-14-e70332-s001.docx-0-Gene

Paper: PMC13696989
